Paper: PMC11578481 (part 2 of 2)
Source: Rummagene, which extracts columns of genes from supplementary tables. Genes are given as human symbols even where the study used another organism, and not in the table's order.

Column: pcbi.1012468.s015.xlsx-PTVs-gene_name; pcbi.1012468.s015.xlsx-MisAB-gene_name; pcbi.1012468.s015.xlsx-MisC-gene_name; pcbi.1012468.s015.xlsx-Count-Unnamed_0; pcbi.1012468.s015.xlsx-freq-Unnamed_0; and 1 more
Genes (1461): A2ML1, A4GALT, AADACL3, AADACL4, AARS2, ABCA12, ABCA13, ABCA7, ABCB4, ABCC12, ABCC5, ABHD17A, ACACB, ACBD7, ACD, ACOT13, ACOT4, ACOT9, ACP4, ACSF2, ACSM5, ACTN1, ADA, ADAM18, ADAMTS13, ADAMTS4, ADAMTSL1, ADARB2, ADCY9, ADGB, ADGRA2, ADGRB2, ADGRF3, ADGRF4, ADGRG2, ADGRG4, ADHFE1, ADM, ADNP, AFF2, AFG2A, AGAP6, AGPAT2, AGTR2, AHCTF1, AHNAK2, AIMP1, AIP, AKAP4, AKAP5, AKAP7, AKNA, AKR1B1, AKT2, ALDOB, ALG13, ALPK3, AMACR, AMBN, AMER1, AMIGO1, AMOT, AMZ1, ANAPC1, ANAPC13, ANAPC4, ANK1, ANKK1, ANKLE1, ANKRD17, ANKRD22, ANKRD28, ANKRD30B, ANKS3, AOC2, AOC3, AP1G1, AP5M1, APBA1, APOB, APOBEC2, APOBEC3H, APOOL, AR, ARHGAP17, ARHGAP36, ARHGAP4, ARHGAP40, ARHGEF6, ARL5C, ARMC2, ARMCX4, ARMCX5, ARMH3, ARSF, ARSH, ASAH1, ASB12, ASB18, ASB6, ASCC1, ASTL, ASXL1, ATE1, ATG4D, ATOH7, ATP11C, ATP1B2, ATP2B3, ATP6V0D2, ATP6V1G3, ATP7A, ATP8B4, ATP9B, ATPAF1, ATRX, ATXN2L, AVEN, B3GALNT1, B4GALNT4, B9D1, BAAT, BANK1, BAZ1B, BBS12, BCKDHA, BCL11B, BCL2L11, BCL7B, BCLAF3, BCOR, BCORL1, BDH1, BECN2, BEST1, BEST2, BET1L, BEX4, BFSP2, BGN, BICDL2, BIN1, BIRC7, BLID, BMP15, BMP7, BOLL, BOP1, BPIFB4, BRAP, BRD2, BRD9, BRMS1L, BRWD1, BRWD3, BTBD8, BTK, BUD13, C10orf120, C11orf21, C14orf180, C16orf54, C16orf95, C19orf25, C1QA, C1QL3, C1QTNF12, C1orf116, C1orf122, C1orf141, C1orf56, C20orf141, C2CD3, C2orf80, C4orf17, C4orf33, C4orf54, C5orf63, C8orf89, CA1, CA13, CABLES1, CABP1, CABP5, CACNA1F, CACNA1I, CACNA2D2, CADPS, CADPS2, CALU, CANT1, CAPN5, CAPN6, CAPS, CASP12, CASP5, CASQ1, CATSPERD, CAV1, CBFA2T2, CCDC116, CCDC158, CCDC170, CCDC180, CCDC60, CCDC74B, CCDC90B, CCER1, CCL27, CCNB3, CCNF, CCNH, CCNI2, CCNO, CCNT2, CCR10, CD248, CD33, CD4, CD58, CD8A, CD99L2, CDC37, CDCA7, CDH19, CDHR5, CDK4, CDKL4, CDKL5, CDON, CDRT4, CEACAM4, CEBPE, CEP104, CEP170, CEP192, CEP43, CEP72, CEPT1, CFAP100, CFAP107, CFAP141, CFAP410, CFAP46, CFAP47, CFAP61, CFAP91, CHD7, CHIT1, CHMP2B, CHRM5, CHRNA5, CHST1, CHST12, CHST7, CHST8, CIMAP1D, CIMAP2, CIMIP6, CKAP2L, CLCN6, CLCNKB, CLDND2, CLEC1B, CLEC4C, CLEC4F, CLEC6A, CLIC6, CLIP1, CLIP4, CMTM4, CMTM8, CMTR1, CNDP1, CNEP1R1, CNGB1, CNGB3, CNKSR2, CNPY1, CNST, CNTNAP2, COBL, COG8, COL16A1, COL21A1, COL28A1, COL4A3, COL4A4, COL4A5, COL4A6, COL6A2, COL7A1, COPZ2, CORO2A, CPA1, CPA2, CPNE7, CPT1C, CPXM1, CRABP2, CRACD, CRACDL, CREBRF, CRIP3, CRLS1, CRX, CRYBG2, CRYGN, CSN1S1, CSRNP3, CSTB, CT47B1, CTH, CTU1, CUL4B, CXorf66, CYB5R4, CYP2B6, CYP2D6, CYP4B1, CYP4F22, CYP4F3, CYP8B1, CYSLTR1, DACH2, DAOA, DBX2, DCAF4L2, DCAF8L1, DCLRE1A, DCPS, DDR1, DDX11, DDX19B, DDX31, DDX41, DDX49, DDX53, DDX60, DEF6, DENND4C, DEPDC7, DERL3, DES, DGAT2L6, DGKK, DGKZ, DHRS1, DIP2A, DIS3L2, DISP2, DISP3, DLC1, DLGAP3, DLL3, DLX6, DMAC2, DMC1, DMD, DMGDH, DMTF1, DMXL2, DNAH10, DNAH14, DNAH9, DNAJC1, DNAJC12, DNAJC24, DNASE1L1, DOCK11, DOCK9, DPP3, DPP7, DPPA2, DPYSL2, DRC12, DRD4, DRD5, DROSHA, DRP2, DTNBP1, DUSP15, DUT, DUXA, DYDC2, DYNAP, DYNC1H1, DYNC2LI1, DZIP1, ECRG4, ECT2L, EEF1D, EFCAB12, EFCAB7, EFHC2, EGF, EGFLAM, EHHADH, EID2, EID2B, EIF2A, EIF2AK2, EIF3C, ELF4, ELOVL5, EMB, EMC7, EME1, EML5, EP300, EPB41L1, EPHB2, EPS8L1, EPX, ERC2, ERCC2, ERCC6L, ERICH3, ERICH6, ERICH6B, ERMP1, ERN2, ESYT3, ETV1, EXOC3L4, EXPH5, EXTL1, F8, FAAH2, FAH, FAM117B, FAM120C, FAM124A, FAM13A, FAM178B, FAM180B, FAM217A, FAM221A, FAM237A, FAM25G, FAM47B, FAM53A, FAN1, FANCB, FANCD2OS, FARSA, FASTKD4, FAT2, FBRS, FBXL17, FBXO2, FBXO27, FBXO36, FBXO38, FBXO4, FCN1, FCRL6, FCRLA, FDFT1, FECH, FER1L5, FERRY3, FETUB, FGD1, FGF7, FGFR3, FHAD1, FKBP15, FLNA, FLOT2, FMNL2, FMO2, FOCAD, FOLH1, FOXC1, FOXD4L5, FOXL2NB, FOXO4, FOXR1, FOXR2, FOXRED2, FRAS1, FRAT2, FREM2, FREM3, FRMD4B, FRMPD2, FRMPD3, FRMPD4, FSCN3, FSTL5, FTMT, G6PD, GAB3, GABBR2, GABRE, GABRQ, GAD1, GAL3ST2, GALNT3, GANC, GASK1A, GATA4, GATA6, GCM2, GDA, GDF11, GDPD2, GDPGP1, GFM1, GIMAP4, GIMAP7, GJA4, GJB3, GJB7, GJC3, GLG1, GLP2R, GLS2, GNAS, GOLGA6L9, GOPC, GPATCH2L, GPATCH4, GPBP1L1, GPC4, GPKOW, GPR101, GPR135, GPR153, GPR173, GPR34, GPR50, GPR55, GPRASP1, GPRIN3, GPX4, GRIA3, GRIA4, GRIK4, GRIN3B, GRIP1, GRIPAP1, GRK1, GSC, GSDME, GSPT2, GSTP1, GSX1, GTF3C1, GTPBP2, GUCY2F, H2BW1, HAPLN2, HASPIN, HAUS6, HAUS7, HCFC1, HCN2, HDAC10, HDAC6, HDHD5, HDX, HEATR1, HEATR4, HELQ, HEMGN, HEMK2, HEPACAM2, HEPH, HERC6, HHIPL2, HIC2, HLA-DPA1, HNF4A, HNRNPCL1, HOATZ, HOMER2, HOXA1, HP, HPR, HS3ST5, HS3ST6, HS6ST2, HSD11B1L, HSPBAP1, HTATSF1, HTR1E, HTR2A, HTR2B, HTR3A, HTR3C, HTR4, HUWE1, HYOU1, HYPK, IBA57, IDH1, IFIT2, IFRD1, IGFBPL1, IGFL4, IGHMBP2, IGLON5, IGSF1, IGSF21, IL17RC, IL18BP, IL36R, IL6ST, IMMP2L, INCENP, INMT, INO80E, IQCF2, IQSEC2, IRAG2, IRAK1, IRS4, IRX4, ISM2, ITGB1, ITIH6, ITPR2, ITPRID2, IVL, IWS1, IYD, IZUMO3, JPH1, KALRN, KAT2A, KATNB1, KBTBD3, KBTBD6, KBTBD7, KCNA10, KCND1, KCNH5, KCNIP3, KCNK17, KCNK7, KDM4E, KHDRBS1, KIAA0513, KIAA0753, KIAA1210, KICS2, KIF21A, KIF22, KIF25, KLF9, KLHDC4, KLHL31, KLHL34, KLHL4, KLHL8, KLK4, KLLN, KLRC3, KLRG2, KMT2D, KPTN, KRABD2, KREMEN2, KRT32, KRT7, KRTAP10-9, KRTAP13-1, KRTAP19-3, KRTAP29-1, KRTAP4-1, KRTAP6-2, KYAT1, L1CAM, L3HYPDH, LAIR1, LAMA2, LAMB2, LAMP2, LARP6, LCE3A, LCE4A, LEKR1, LEMD1, LEMD2, LEP, LGALSL, LGI4, LHX5, LILRB3, LIM2, LINS1, LIPE, LLGL1, LMF1, LMO2, LMOD3, LNX1, LONRF3, LPAR5, LRCH2, LRRC24, LRRC25, LRRC3, LRRC38, LRRC4B, LRRC75B, LRTM3, LTB4R2, LTBP2, LTN1, LXN, LY86, LYLDT1, MAEL, MAGEA3, MAGEB16, MAGEB17, MAGEB2, MAGEC3, MAGED1, MAGED2, MAGEE1, MAGEE2, MAGI1, MAGIX, MALRD1, MAMLD1, MAMSTR, MAN2B2, MAP10, MAP1A, MAP3K15, MAP3K4, MAP7D2, MAP7D3, MAPK12, MAPRE2, MAST2, MATN4, MBD1, MBLAC1, MC4R, MCEMP1, MCF2, MCF2L2, MCM7, MCMDC2, MDGA2, MEA1, MECP2, MED12, MED14, MED23, MEI1, METTL24, MEX3C, MFSD2B, MFSD6L, MGMT, MICU3, MIEN1, MIF4GD, MIIP, MISO1, MITF, MLH3, MMP10, MMP11, MMP8, MMP9, MMRN2, MNMIP1, MORC4, MORN1, MOSPD2, MOV10L1, MPDZ, MPP2, MPZL3, MRC2, MRPL58, MRPS27, MRPS28, MRTFB, MS4A2, MSTN, MTCL1, MTCL3, MTMR8, MTNAP1, MTTP, MVB12A, MX2, MXRA5, MYBL2, MYCBP2, MYCBPAP, MYH7, NAA10, NAA38, NAAA, NACAD, NALF2, NANOS1, NAP1L2, NDE1, NDFIP2, NDUFB11, NECTIN1, NEFM, NEK6, NEU1, NEXMIF, NFAM1, NFIB, NFU1, NHS, NINL, NISCH, NKAP, NKRF, NKX2-5, NLGN3, NLRC4, NLRP7, NOA1, NOAZFP, NOD2, NOL4, NOSTRIN, NOTCH3, NOTUM, NOX1, NPFF, NPHP4, NPVF, NRG4, NRK, NRN1, NSUN6, NT5C, NUDT12, NUP155, NUP37, NUP85, NUP93, NWD1, NXNL1, OARD1, OCRL, ODAD3, OGFOD3, OMA1, OPHN1, OPLAH, OR10G3, OR10R2, OR10S1, OR10T2, OR10Z1, OR11G2, OR12D2, OR13A1, OR13C2, OR13D1, OR13F1, OR13G1, OR14A16, OR1L3, OR2A5, OR2AP1, OR2G3, OR2G6, OR2M3, OR2W3, OR2Y1, OR4A47, OR4B1, OR4C15, OR4D5, OR4D6, OR4K5, OR4S2, OR51E1, OR52A1, OR52R1, OR56B1, OR5B21, OR5D16, OR5H15, OR6A2, OR6K3, OR6P1, OR6V1, OR7G2, OR7G3, OR8B12, OR8D4, ORC4, OTOF, OTOG, OTUD5, OTULIN, OVOL1, OXGR1, P2RY4, P2RY6, P3H4, PABIR2, PABIR3, PADI3, PAK1IP1, PAK3, PALMD, PANX1, PARP15, PASD1, PCBP4, PCDH19, PCDHA11, PCDHA12, PCDHAC1, PCDHB13, PCNT, PCSK5, PCSK6, PCSK9, PDE1C, PDE7A, PDIK1L, PDS5B, PDX1, PDZD4, PDZK1IP1, PDZRN3, PEX6, PFKFB1, PGAM1, PGPEP1L, PHETA2, PHF19, PHF8, PHKA1, PHKA2, PIEZO1, PIF1, PIGP, PIH1D2, PIK3C2B, PINX1, PIP, PIP5KL1, PITHD1, PJA1, PKD1, PKD1L2, PKD1L3, PKDREJ, PKHD1L1, PKN1, PLA1A, PLA2G4E, PLAAT5, PLCB4, PLD6, PLEKHB1, PLEKHN1, PLIN4, PLK5, PLPPR4, PLS3, PLXNA3, PLXNB2, PLXNB3, PMVK, PNMA3, PNMA5, PNPLA3, PNPLA7, POGZ, POLA1, POLR1B, POLR1E, POLR3GL, POLRMT, POM121L12, POMT1, POMT2, PORCN, POTEC, PPFIBP1, PPIL6, PPP1R1A, PPP1R3A, PPP1R3F, PPP3CC, PPRC1, PRAMEF1, PRDX1, PRICKLE3, PRKAG2, PRND, PROK1, PRPF40A, PRPF8, PRR16, PRR23C, PRR36, PRRG3, PRRT3, PRSS16, PRUNE1, PRUNE2, PSMB10, PTCHD3, PTCHD4, PTDSS1, PTGDR, PTGER3, PTGES, PTGES3L, PTGFRN, PTGS2, PTK7, PTPN12, PTPN14, PTPN7, PTPRJ, PTPRM, PTPRO, PTPRZ1, PTTG1, PTX3, PTX4, PWWP3A, PWWP3B, PXDNL, PXMP2, PYCR2, PYGL, QRICH1, RAB11FIP1, RAB3GAP2, RAB41, RAB44, RAB4B, RABL2A, RADX, RAI1, RAI2, RAMP3, RANBP3, RASGRP2, RASSF5, RAVER1, RBBP8NL, RBFA, RBM19, RBM28, RBM47, RBM4B, RBMXL3, RBP5, RELN, RELT, REN, REPS2, RESF1, RETNLB, RFNG, RFX8, RGN, RGS13, RGS6, RHBDF1, RHBDL3, RIN2, RINL, RNF128, RNF169, RNF213, RNF217, RPAP1, RPF2, RPL28, RPRD2, RPS3, RPUSD1, RRP1B, RSBN1L, RSRP1, RTCB, RTL3, RTL4, RTL5, RTL9, RTP5, RUNDC3A, RUSC1, RXRA, S100A5, S100A8, SAAL1, SACK1C, SAGE1, SAMD9L, SARS2, SATL1, SBSPON, SCARA3, SCLY, SCN2A, SCOC, SCRN2, SDR9C7, SEC14L4, SEC61A2, SELENOK, SELENON, SELENOO, SELENOS, SEMA3C, SERPINA7, SERPINA9, SERPINF1, SETDB1, SETDB2, SFSWAP, SGSH, SH2B2, SH2D3A, SH2D4B, SH3KBP1, SH3PXD2A, SH3PXD2B, SHANK3, SHC3, SHF, SHISA7, SHLD2, SHLD3, SHQ1, SHROOM2, SHROOM4, SIGLEC1, SIK3, SLAMF9, SLC10A1, SLC10A7, SLC11A2, SLC16A14, SLC16A2, SLC16A8, SLC17A1, SLC23A3, SLC25A14, SLC25A34, SLC25A37, SLC25A42, SLC25A43, SLC25A45, SLC26A11, SLC26A3, SLC27A4, SLC28A1, SLC29A1, SLC30A7, SLC35A3, SLC35D1, SLC35D4, SLC35F2, SLC35G3, SLC35G4, SLC37A2, SLC3A2, SLC4A4, SLC6A13, SLC6A14, SLC7A13, SLCO1B1, SLFN5, SLIT1, SLITRK2, SMARCA1, SMARCA2, SMARCC2, SMARCE1, SMCHD1, SMIM8, SND1, SNRNP200, SNRPB, SNX21, SOST, SOWAHB, SOWAHD, SOX3, SPATA31H1, SPATA45, SPDYA, SPEGNB, SPEN, SPINK5, SPTAN1, SRPK3, SRPX, SRPX2, ST3GAL5, STAB1, STAB2, STAG3, STARD8, STAT6, STEAP1B, STEAP4, STS, STX6, SUCLG2, SUGP2, SULT1B1, SULT1C3, SULT2A1, SUMF2, SUMO3, SURF1, SYCE1, SYNE1, SYNE3, SYNE4, SYNM, SYNPO2, SYPL2, SYT4, SYTL4, SZT2, TAAR2, TAB3, TAC3, TAF1, TAF1C, TAF2, TAF7L, TANGO2, TAP2, TARBP1, TARS1, TBC1D26, TBC1D31, TBC1D8B, TBC1D9, TBKBP1, TBX22, TCEAL4, TCF4, TDRD12, TDRP, TEAD3, TENM1, TEX11, TEX13A, TEX22, TEX44, TFCP2L1, THBS2, THOC2, TIMCC, TIMD4, TJAP1, TJP2, TKTL1, TLCD3B, TLR7, TLR8, TMEM120B, TMEM130, TMEM164, TMEM176A, TMEM201, TMEM210, TMEM232, TMEM25, TMEM250, TMEM255A, TMEM255B, TMEM278, TMEM45B, TMEM82, TMEM8B, TMLHE, TMPRSS13, TMPRSS2, TMPRSS3, TNFAIP2, TNFRSF13B, TNFRSF25, TNKS2, TNNI1, TNNI3, TNRC18, TOP3A, TOR4A, TOX2, TPD52, TPP2, TRAF5, TRAPPC14, TRAPPC4, TRAPPC8, TREM1, TREM2, TRERF1, TREX2, TRIM22, TRIM25, TRIM65, TRIM69, TRMT10B, TRMU, TRO, TRPC5, TRPM4, TRPM8, TRRAP, TSBP1, TSNAXIP1, TSPAN19, TSPYL2, TSPYL6, TTC16, TTC23L, TTC24, TTC29, TTF1, TTL, TTLL4, TTN, TUBA3E, TUFM, TULP2, TULP3, TUSC3, TVP23C, TXNDC8, TYW3, UBA1, UBAP1, UBASH3A, UBE2U, UBXN10, UGT1A4, UMODL1, UNC93A, UNKL, UPF1, UPK2, UQCC1, USP11, USP26, USP43, USP50, USP6NL, USP9X, UTP14C, UTP15, UTP18, UTP23, UTS2B, UVSSA, VGLL1, VMA12, VMA22, VPS72, VPS8, VPS9D1, VSIG1, VSIG4, VWA5B1, VWDE, WDR24, WDR93, WDTC1, WFDC3, WFDC9, WIF1, WNK3, WNK4, WTIP, WWC3, XAF1, XPNPEP2, ZBTB20, ZBTB7C, ZC3H11A, ZC3H12B, ZC3H12D, ZC3HAV1L, ZFP3, ZFP64, ZFP90, ZFPM1, ZFX, ZIM2, ZMAT1, ZMPSTE24, ZMYM1, ZMYM3, ZNF10, ZNF107, ZNF157, ZNF182, ZNF185, ZNF208, ZNF221, ZNF227, ZNF229, ZNF266, ZNF275, ZNF280C, ZNF281, ZNF335, ZNF358, ZNF41, ZNF439, ZNF45, ZNF467, ZNF468, ZNF469, ZNF547, ZNF551, ZNF559, ZNF566, ZNF599, ZNF614, ZNF616, ZNF624, ZNF628, ZNF630, ZNF678, ZNF681, ZNF750, ZNF790, ZNF804B, ZNF808, ZNF843, ZNF860, ZNF90, ZNF93, ZNF98, ZNFX1, ZNG1E, ZNHIT3, ZNRD2, ZPBP2, ZRANB3, ZSCAN10, ZSCAN26, ZSWIM4, ZSWIM8, ZYG11B
